Gene lists read by software from the paper's tables and supplementary files (Rummagene). Names were converted to human gene symbols, whatever the organism studied; row order is not kept.

Genes (11): BCL2L10, MAPK13, CNN3, PRKCH, PTPN13, HMOX1, GUCY1A1, SMARCA2, NR2F2, SLC1A1, GUCY1B1
Column: gaut41-253.nxml--Unnamed_0
Caption: these genes of interest from the second experiment are shown in Tables I and **II**  More genes with significantly altered RNA levels in ICF vs. control lymphoblastsGene symbolPRKCHGUCY1A3GUCY1B3HMOX1MAPK13PTPN13BCL2L10CNN3SLC1A1NR2F2SMARCA2

Paper: PMC2430169
